Source: Rummagene, which extracts columns of genes from supplementary tables. Genes are given as human symbols even where the study used another organism, and not in the table's order.

Genes (9): CD44 COL1A2 COL6A1 GP6 ITGA1 ITGA2B ITGA7 LAMA2 SDC1
Column: fgene-04-00057.nxml--Proteins_interacting_with_COL_α3_VI
Caption: Analysis by BioGPS revealed significant expressional correlation of COL**6**  Genes showing expressional correlation with COL6A3COL6A1COL6A2NID1MMP2MFAP5COL12A1

Genes (6): COL12A1 COL6A1 COL6A2 MFAP5 MMP2 NID1
Column: fgene-04-00057.nxml--Gene
Caption: Analysis by BioGPS revealed significant expressional correlation of COL**6**  Genes showing expressional correlation with COL6A3COL6A1COL6A2NID1MMP2MFAP5COL12A1

Paper: PMC3631610
